Gene lists read by software from the paper's tables and supplementary files (Rummagene). Names were converted to human gene symbols, whatever the organism studied; row order is not kept.

Genes (9): CCR7, FAS, GAPDH, IL10, MAP4K4, MRC1, NQO1, SOD1, TAOK1
Column: ADVS-10-2206814-s001.pdf-1-Unnamed_1
Caption: which covered a physiological stiffness ranging from muscle to tendon (Figure 1C, and Figure **S1**)  Supporting Information  Click here for additional data file

Paper: PMC10265049
